Gene lists read by software from the paper's tables and supplementary files (Rummagene). Names were converted to human gene symbols, whatever the organism studied; row order is not kept.

Genes (23): AFP, ALB, CLDN1, CYP3A4, DSP, FOXA2, GAPDH, KDR, KRT19, MMP9, OCLN, PECAM1, SNAI1, SNAI2, SOX17, SOX2, TBXT, TGFB1, TGFB2, TGFB3, TGFBR2, TTR, TWIST1
Column: HEP4-4-255-s001.docx-0-Unnamed_0
Caption: cell‐derived definitive endoderm cells compared to WT iPS cell‐derived definitive endoderm cells (Supporting Fig. **S1**)  Click here for additional data file

Genes (6): AFP, FOXA2, KRT19, SERPINA1, SOX17, SOX2
Column: HEP4-4-255-s001.docx-1-Antigen
Caption: cell‐derived definitive endoderm cells compared to WT iPS cell‐derived definitive endoderm cells (Supporting Fig. **S1**)  Click here for additional data file

Paper: PMC6996343
